Source: Rummagene, which extracts columns of genes from supplementary tables. Genes are given as human symbols even where the study used another organism, and not in the table's order.

Genes (9): F7, F11, ATP5PF, F5, F8, F9, F10, F12, F3
Column: 41467_2023_36697_MOESM4_ESM.xlsx-Fig_1-Unnamed_2; 41467_2023_36697_MOESM4_ESM.xlsx-Fig_1-Unnamed_8

Paper: PMC9971051
